Gene lists read by software from the paper's tables and supplementary files (Rummagene). Names were converted to human gene symbols, whatever the organism studied; row order is not kept.

Genes (15): CASP1 CCL2 CHUK FADD HSP90AB1 IKBKG IRF1 NFKBIA NLRP1 NLRP3 PEA15 RELA RIPK2 TNF TXNIP
Column: ECAM2016-2758140.nxml--Gene_name
Caption: genes in the YMT-treated groups (Fold Change > 2) were significantly downregulated by YMT (**Table 1**)  Significantly downregulated inflammation-related genes in PBMC following YMT treatment for 18 hCASP1CCL2CHUKFADDHSP90AB1IKBKGIRF1NFKBIANLRP1NLRP3PEA15RELARIPK2TNFTXNIP

Paper: PMC5066023
